Gene lists read by software from the paper's tables and supplementary files (Rummagene). Names were converted to human gene symbols, whatever the organism studied; row order is not kept.

Genes (604): RBM12B, SSRP1, PGM1, GEMIN4, VPS35, SNRNP70, NAP1L4, TUBA4A, INCENP, NOL6, AP2B1, G3BP2, CPS1, LUC7L3, PPAN, PLS3, KRI1, COPG1, RAD50, HYOU1, CUL1, LIMCH1, ITPR3, RPL19, FLOT2, MACROH2A1, NPEPPS, SYNM, DDX5, NDUFS2, RUVBL1, DDX39A, PSMD1, IQGAP1, FNBP4, WDR36, SMTN, EIF4A3, MYO1C, IPO9, TRIM29, FAF2, DDX6, AKR1B1, FAM120A, BASP1, ACTN4, VCP, SART3, STK26, IGF2BP1, ACAD11, DNAJA2, FGA, ELP1, RBMX, CPT1A, RPS3A, PES1, CKB, H2BC11, MACF1, TMOD3, SHMT2, RANGAP1, ASS1, ANLN, PRC1, GTSE1, EIF2S3, TPM3, MYO1B, PSMD12, CAPRIN1, GRWD1, ILF2, PRKDC, SPTAN1, NUP93, NUP107, TUFM, KIF5B, RALY, PDIA3, VDAC2, FTH1, DLGAP5, KIF20A, SLC38A1, MAT2A, MCM4, TUBG1, ETF1, AGPS, CEBPZ, PDIA6, NARS1, FARSA, AP1G1, XPOT, ADD3, EPPK1, MCM2, KHDRBS1, LDHA, CSNK1A1, MYH8, ABCF2, AURKA, CDK9, GRN, ECD, RPL18A, SNRNP200, IMMT, SRSF3, PSMD3, GNAI2, CCNB1, PSMC2, SF3B3, MATR3, ABCF1, HLA-A, USP7, RBM15, SRP72, PRPF8, DDX46, PRPF19, PHGDH, FLOT1, HADHA, FSCN1, EIF2S2, RNH1, CCT6A, SLTM, VDAC1, MTHFD1, BCLAF1, GPI, CCT3, CS, MRPS22, TRA2B, ZC3H18, DNAJA1, DHX30, CENPF, UBC, SMC2, DYNC1H1, COPA, JUP, GIGYF2, ACACA, AICDA, MUC12, TBL3, PDHB, GCN1, LUC7L, ACTR3, KIF23, CANX, MYL12B, HSPA4, PSMD6, AFG3L2, MISP, POLDIP2, SON, GNAS, PKP2, FEN1, DDX50, IMPDH2, TSLIG3B, TRIP13, SRP68, BUB3, EIF3F, PDLIM7, YBX3, XPO5, SEC16A, PELO, PPP1CC, CCT8, SRRT, LRRC59, LUC7L2, RFC3, GNA11, SACK1B, SAMM50, PIK3C2A, CALU, MKI67, RPS6KA3, DHX15, NDUFA9, PPP2R1A, H2AZ1, NSDHL, RPS14, MSN, FAU, MYH14, GNL3L, CAD, SVIL, ATP5F1B, DSG1, DDX21, AP2M1, HNRNPH1, CAPZA1, IPO7, SND1, GNL3, HNRNPUL2, AFG2A, RRP7A, PAK1IP1, CAPN2, PLEC, TWF1, RRM1, PABPN1, PSMC6, AARS1, DDX17, NCAPD2, FYN, NEMF, MCM7, UBA1, KPNA3, MOV10, CD55, GOT2, ALDH18A1, MYO6, PSMC3, ACADM, MYH10, PTDSS1, CDC5L, CCAR2, EIF4G2, ACLY, KRT17, BOP1, RRP12, PSMD2, RUVBL2, IFI16, POLDIP3, STRAP, RFC4, HLA-C, CTPS1, FDPS, FLII, PGD, DHX29, NSUN2, DEK, TRIM21, NOP2, C4A, PCBP1, ACTN1, SPECC1, PSMC5, NOP58, UGDH, DIAPH1, MPRIP, PFKM, AFAP1, SPTBN2, ARHGAP11A, DDX55, PDHA1, HADHB, RPS3, YARS2, NAA25, RPLP0, IKBIP, ZNF281, HNRNPD, DCP1A, CSE1L, GSK3B, KRT13, PTPRS, ERAL1, IPO5, DIP2B, GNL2, PRKAR2A, LARP1, RCN1, RPN1, PDCD11, GFM1, RBM4, EIF3L, DARS1, MTDH, DSG2, SMC3, EXOSC10, TBL2, FMR1, PCBP2, G6PD, GPRC5A, PSMD11, RPS19, CCPG1, CAPZA2, DAPK3, PLK1, RECQL, HSPB1, ATAD1, NOB1, MCM6, RACGAP1, TFRC, AP3D1, SYNCRIP, NUP98, TRMT10C, RAI14, ADAR, MYO1E, KRT18, SEC13, TPM1, MTHFD1L, PRMT5, PC, DRG1, KPNB1, MAP7, NUMA1, PDCD6IP, MOGS, IARS1, HNRNPR, ASPH, WDR75, SLC3A2, EEF1E1, TPX2, HSPH1, RPS16, H4C1, COL12A1, TARS1, NOP56, ZNF326, NUP85, ERBIN, NUP133, KIF14, RFC5, NUP205, FAF1, TARDBP, UNC45A, UPF1, LUZP1, DDX18, CDC73, CCT4, FXR1, AHCY, LBR, PRMT1, DDOST, SAFB2, GART, HNRNPF, GTF2I, H2AC4, MYL6, GNB4, RBMXL1, DNAJB4, SACK1H, MUC16, EIF3CL, DNAJC21, KIFC1, CORO1C, DHX16, SMC1A, DDX47, TSLIG3A, SERPINH1, RPN2, NUP214, WDR1, NOL11, BRIX1, ILF3, MTREX, GOLGB1, ACO1, DNMT1, EIF3G, EIF2A, SUPT16H, CCN1, NONO, DDX1, RBBP7, SMC4, HDLBP, ABCD3, FLNB, MSH6, CCT7, EPRS1, AIFM1, RSL1D1, HNRNPDL, LMO7, MYO18A, EWSR1, XPO1, AHCTF1, TRIM33, ATXN2L, NXF1, NOL10, NUP210, GANAB, GMPS, PPP1R9A, DSP, EIF3B, FAM91A1, KIF2A, TOP2A, ATP1A1, COPB1, CAND1, VARS1, TFG, EGFR, KIF2C, COPB2, SKIC2, APOBEC3B, UTP4, CSNK1E, MRPS27, MCM5, LIMA1, PNN, NAMPT, RPL35, RPF2, DDX27, KARS1, CSDE1, GNB2, EIF3I, POP1, KPNA2, DKC1, CLTC, LMNB1, CALD1, SHCBP1, HNRNPH2, RCN2, HNRNPL, PRPF40A, OXCT1, LRPPRC, ARPC1B, MYCBP2, LIG3, OAS3, RBBP4, EIF3M, EBNA1BP2, BZW1, SRSF7, PSMC4, RRS1, ACO2, HSP90B1, NAA15, MYH11, SQSTM1, CDH3, ALDH3A2, TRAP1, SARS2, RTCB, RACK1, UQCRC2, EIF2AK2, DHX36, LONP1, KIF11, RARS1, HMMR, GEMIN5, ERLIN1, NUP160, DNAJA3, SPECC1L, PPP1CB, EIF4A1, KYNU, PUF60, AP1M1, FTSJ3, PKM, MTA2, WDR77, MYH9, ATAD3A, RPS2, TRIM27, ADSL, SF3B2, HLTF, GLRX3, PBRM1, GNAI3, ACTBL2, TIMM44, EIF3A, POR, PSMD7, FOLR1, DNAJB1, KTN1, GSN, DHCR7, HNRNPC, CCT5, ARHGEF2, PPIG, TDP1, LARP4, GTPBP1, PPID, DHX9, DDX23, SRSF4, ATP2A2, LARS1, EIF2S1, ANXA1, GOLGA2, FARSB, RPL22, ATIC, PRPS1, DDX20, TNPO1, CYFIP1, RPL10A, RBM39, ZC3HAV1, TPM4, CHORDC1, NUP155, AHCYL1, PPP2R2A, PPP1CA, SMARCA5, NIFK, ACSL3, ZC3H11A, NUP88, EFTUD2, EEF2, FERMT2, PSMD13, DHX57, AP2A1, EIF3D, PFAS, HNRNPAB, AKAP8, TIMM50, IGF2BP3, GAN, PPP1R13L, PFKFB2
Column: 41598_2022_14933_MOESM8_ESM.xlsx-Dataset_Comparisons-611_elements_included_exclusively_in_MASTL-IP
Caption: 59 peptides showing a Log2 fold increase greater than 0.5 (Fig. 2a, Supplementary Table **S4**)  Supplementary Table S4

Genes (97): ACSL4, PABPC1, SART1, GAPDH, EEF1G, WARS1, RPL24, TMPO, ACTC1, XRCC6, CCT2, ADRM1, RPL5, GDI2, PGK1, SERBP1, FLNA, CEP97, CLIC1, RPL6, TCP1, HSPA8, PARP1, PRRC2C, MCM3, PPP1R9B, TUBB3, PABPC4, NUCLEOLIN, CDC37, PPP1R12A, ACTG1, NUFIP2, PAWR, PRPF6, FUS, PDIA4, PDLIM1, RPSA, HSPA5, FUBP3, PTBP1, TAF15, EIF4G1, ANXA2, TUBB, PA2G4, P4HB, NAP1L1, NUP62, PHB2, HNRNPA3, VIM, CALR, PRDX1, HSPA9, HSPA1A, XRCC5, HNRNPA1, FBL, TUBB6, ALDOA, HNRNPUL1, PRPF3, KRT8, TUBB2B, SNW1, ACIN1, THRAP3, CTTN, ATP5F1A, KRR1, HSP90AB1, DBN1, NOL7, NUP153, EIF3E, RPS18, U2AF2, HSPD1, NKRF, SLC25A5, NAT10, RPL4, HNRNPA2B1, RBM14, TRIM28, LDHB, AHNAK, NACA, RPL8, TUBB4B, HSP90AA1, HNRNPK, TKT, SFPQ, PAICS
Column: 41598_2022_14933_MOESM8_ESM.xlsx-Dataset_Comparisons-97_common_elements_in_MASTL-IP_and_Hermida
Caption: 59 peptides showing a Log2 fold increase greater than 0.5 (Fig. 2a, Supplementary Table **S4**)  Supplementary Table S4

Genes (184): ECHS1, EEF1A2, DPYSL2, ERH, DFFA, LASP1, NFYA, YWHAE, GTF2F1, TPI1, PPIA, HIRIP3, EIF4B, HDDC2, GTF2F2, YWHAH, ACTA1, IRS4, H1-10, SNRPD3, NELFE, PRDX6, ENO2, ST13, PAK4, BTF3L4, SNAPIN, PRPF31, EIF4H, YWHAZ, ABI1, CD81, SORD, RPS20, SAP30BP, UBE2I, ENO1, APC, EPS15L1, ZRANB2, MAPK1IP1L, API5, CHAMP1, CHERP, ACTA2, NHP2, CTTNBP2NL, TCOF1, XRN2, RRBP1, MRM3, RBM10, SRRM2, SSBP1, TUBB4A, LSM14A, YWHAQ, CCAR2, DCTN2, IRS2, C11orf96, TAGLN3, ARFGAP2, SF1, CNBP, SUMO1, ZNF844, PIP5K1C, PDLIM3, BRD4, MRE11, ALYREF, SPCS2, PDLIM5, DDX3X, CRTC1, TPP2, CFL1, KHSRP, SLIRP, SAFB, MAGOH, RIF1, TLN1, ECI1, MDC1, PHB1, BOLA2, TIMM13, LARP4B, HNRNPDL, DCTPP1, ALKBH1, H1-0, YWHAG, EEA1, SUGP1, PABPC1L2A, CNN3, PPA1, TAGLN2, PABPC1L, DDX28, RBBP8, ZMAT2, CEP43, RBM17, ATF1, C19orf18, PPP1R2B, RAN, POTEE, EPS8L1, PRDX4, NRXN3, MED1, MAP4, HYDIN, HADH, UBXN1, ERCC4, TUBB2A, MARCKS, PYCR1, NOTCH4, SPEN, SHISA6, SH3KBP1, TRIR, SFN, SEC22B, UCHL1, MAGOHB, EIF1, TUBA3C, ACTG2, APEX1, NLGN3, CD96, HSPA6, RPS10, ACTB, ERP29, HMGB1, EPB41L2, PABPC5, SUGT1, SUCLG2, PRKCSH, PRRC2A, PPIF, RPL7A, ZFR, ALB, CFL2, POTEF, POLRMT, AAK1, CDC27, NUP50, PEBP1, EEF1A1, PPP1R2, SNRPD2, SS18, PRCC, CEP170, HCFC1, ENO3, PRRC2B, GMNN, SMNDC1, POTEI, DBNL, ARPC3, YWHAB, RANBP1, FASN, HNRNPA1L2, DLD, HSPA2, FUBP1, CREB1, MSH2
Column: 41598_2022_14933_MOESM8_ESM.xlsx-Dataset_Comparisons-194_elements_included_exclusively_in_Hermida
Caption: 59 peptides showing a Log2 fold increase greater than 0.5 (Fig. 2a, Supplementary Table **S4**)  Supplementary Table S4

Genes (15): TOP1, RPL3, NCAPG, RPL13, H1-5, PDE4D, G3BP1, BAG3, SF3B1, EIF5B, YBX1, DOCK7, MYBBP1A, NOLC1, LMNA
Column: 41598_2022_14933_MOESM8_ESM.xlsx-Dataset_Comparisons-15_common_elements_in_MASTL-IP_and_Our_in_cello
Caption: 59 peptides showing a Log2 fold increase greater than 0.5 (Fig. 2a, Supplementary Table **S4**)  Supplementary Table S4

Genes (11): HNRNPU, RGPD3, H1-4, EEF1D, UBAP2L, H1-2, TUBA1C, NPM1, CTNND1, MASTL, HNRNPM
Column: 41598_2022_14933_MOESM8_ESM.xlsx-Dataset_Comparisons-11_common_elements_in_MASTL-IP_Hermida_and_Our_in_cello
Caption: 59 peptides showing a Log2 fold increase greater than 0.5 (Fig. 2a, Supplementary Table **S4**)  Supplementary Table S4

Genes (11): RANBP2, RPS7, ENSA, NME2, TUBA1A, TUBA1B, TUBA3E, AGFG1, ARPP19, H1-3, NAP1L4
Column: 41598_2022_14933_MOESM8_ESM.xlsx-Dataset_Comparisons-11_common_elements_in_Hermida_and_Our_in_cello
Caption: 59 peptides showing a Log2 fold increase greater than 0.5 (Fig. 2a, Supplementary Table **S4**)  Supplementary Table S4

Genes (29): RAF1, RGPD8, LYAR, TPR, H1-6, RGPD5, DIDO1, RGPD4, RPL34, TTC4, DSTN, RPS6, ANKRD17, H1-1, PTPN14, RPL36AL, ARAF, RPL36A-HNRNPH2, RPL27A, SORBS3, RRAS2, RPL36A, RGPD2, RPL26, HTATSF1, PEX19, RGPD1, PTMA, PTGES3
Column: 41598_2022_14933_MOESM8_ESM.xlsx-Dataset_Comparisons-30_elements_included_exclusively_in_Our_in_cello
Caption: 59 peptides showing a Log2 fold increase greater than 0.5 (Fig. 2a, Supplementary Table **S4**)  Supplementary Table S4

Genes (1047): CLCC1, SRPK2, LMO7, MEF2D, PELP1, PDZD2, DDX41, WDR43, ZNF106, JUNB, RABL6, NPM1, CANX, ZNF185, TNRC6B, SAMD4B, CAP1, OSER1, ZEB1, CNOT12, NUMA1, MAP1S, PRRC2C, LIMCH1, ZCCHC8, KANK2, WDR33, NMT1, EIF4ENIF1, ZDHHC5, KMT2A, ALG3, PPFIA1, GIT1, NAV1, BAG6, PLEKHG5, TRIM16, PARN, PIMREG, GPATCH8, PLCB3, EXOSC9, GATAD2A, BLOC1S3, UNC45A, PBDC1, PFKM, HTATSF1, ATRX, CHAMP1, LIG1, GMIP, GTF2I, FKBP5, UIMC1, ACIN1, TCF20, SAMD4A, SRFBP1, GORASP2, PGM3, MIER1, KIAA1143, SRRM1, LARP1B, PSMD1, ATG9A, FAM234A, SRSF6, GTF2F1, ERBIN, SF3B2, SMARCA2, STIM1, EI24, SIRT1, CCNL1, PTBP1, AHNAK, HSF1, PRPF38B, LRP1, EDC4, PIKFYVE, PGRMC1, CEP43, EPS8L2, ATXN2L, BOD1L1, SLC4A7, TANC2, WIZ, PRPF40A, PLA2G4A, RCC1, TMCC1, WDR26, C12orf43, MYH10, SUPT6H, KIAA1671, PPP2R5E, LRWD1, NUP98, HNRNPA1, EBAG9, SNX17, HEXIM2, CTTN, ZBTB21, CDK9, ATF7IP, EIF4G3, ARGLU1, DOCK5, PML, BUB1, ABLIM3, EVPL, DMTN, NFIC, DNM1L, RPS6, MAGI3, HUWE1, ARHGEF11, PRKAR2A, RPL13, IFI16, GIGYF2, PDXDC1, PHC3, POLR1F, AP3B1, MEPCE, FLNA, CBX8, NCOR2, CASC3, BCL2L13, RALGAPA2, SMARCC1, EML4, LARP7, XRCC1, HNRNPU, GSE1, SRRT, LSR, PUM2, TBC1D10B, EHBP1L1, SCAMP3, ITPR3, TP53BP1, PHACTR4, VPS13B, OSBP, DKC1, STXBP5, SLC38A1, TBC1D2B, PCDH1, HMGN3, PCM1, PDLIM4, KAT7, U2SURP, ASMTL, CTNND1, UBE2E3, RPTOR, SLAIN2, NELFB, SRGAP2, IWS1, TMEM131, ARRB1, ASAP1, JPT1, PDCD4, CLINT1, SAFB, AFF4, NHERF1, BASP1, MVP, ZMYND8, AP2M1, SPEN, MYBBP1A, SH3PXD2B, BUB1B, CDC42BPA, ERCC6L, RALY, GALNT7, UBE2E2, HSPA4, ACLY, API5, POLR3C, ARHGAP12, IGF2R, ARL6IP4, PHIP, CCDC9, ARHGDIA, NHSL1, FNBP1L, TBC1D5, FNBP1, BCL7C, FXR2, PAK2, PRKD2, AMOTL2, STOM, PTPN3, MAP3K2, NAA10, PRKAA1, ITPKB, DYNC1LI2, WDR20, NCK1, AHNAK2, PARVA, RIN1, AKAP12, RICTOR, MAP7D1, EIF4A3, MADD, ZNF281, ANLN, CHAF1B, STARD13, PRP4K, FLNB, RABEP1, GTF3C3, CIAPIN1, PFKP, SLU7, STT3B, ARHGEF16, ARHGAP17, HNRNPC, PRRC2B, RUNX1, CCDC86, HMGCS1, DSP, SRRM2, ARHGAP45, EIF2B5, TNS4, CDC5L, DVL3, DYNC1LI1, NOC2L, OXSR1, IRF2BP1, NEDD4L, HNRNPD, CDC42BPB, FAM53C, PEAK1, SART3, MAP3K7, PAK3, CAMK2D, DDX21, BRD9, TPD52, RLIM, FOXO1, MDC1, NCAPG, CAVIN1, NHSL3, TOP2A, PBRM1, BUD13, PPID, USP16, SPATS2L, ZC3H11A, SMC4, CTTNBP2NL, TGFB1I1, PLEC, ERCC5, SMARCAD1, MPRIP, RBM25, MYO18A, RPL34, ITGB4, NAB2, GPS1, TCF12, USP24, RAB8A, DDX18, APIP, KHSRP, SRSF2, TAOK3, TRIP10, PIEZO1, UCK2, H1-5, ZRSR2, PABIR2, PEBP1, SRSF10, NUP214, SF3B1, HDGFL2, ARID1A, CLASP2, TOR1AIP1, RNF4, ANP32B, APBB2, SET, FLII, PRKAR1B, SLC30A1, HIRIP3, PPHLN1, EIF2S2, OTUD4, ELOA, MAP2, SP100, SIK3, RTKN, DPYSL2, IRF2BP2, NSUN2, HABP4, BAG3, NCAPH, SEC31A, MAP3K20, PRKAR1A, USP8, ZMYM4, TMEM154, C2CD2L, GLI3, VCL, PWWP2A, NKAP, KIF1C, ALKBH5, TEX2, PXN, LMNA, PYGO2, TAOK1, PSIP1, ARFGEF2, MED1, PKP2, PALLD, SORBS3, EIF5B, C1orf226, EIF4E2, DBN1, DHX57, TNS3, FBXO42, CFL2, NFKB1, LARP4, SCRIB, ZC3HC1, MATR3, SRSF3, SRSF4, USP20, CBX3, TRAFD1, WBP4, RBM17, RBL1, CAMSAP2, JMJD1C, PACS1, FIP1L1, AKAP8L, OTUD5, FHOD3, PLEKHA2, INTS12, DPF2, LEMD2, ATN1, RALGPS2, CTR9, SH3PXD2A, TPD52L2, PAPOLA, LMNB2, ANKRD13D, LRCH1, NECTIN1, CDC7, VPS13D, AFTPH, UBAP2L, VPS51, ARHGAP21, TRPM7, OSBPL5, PPP1R12A, ARHGAP32, SLC20A2, SPTBN1, AKAP11, CD44, MYO1C, FAT1, APC, TUT4, SIN3A, PPP4R2, ASPH, EPN2, ANO6, CDC23, EXOC1, YAP1, IRS2, ZNF446, RNPEP, TGS1, CHERP, PA2G4, MON1A, TOP1, CSNK1D, MLLT1, ZNF687, BABAM1, RIOK1, NCBP1, WARS1, DHX16, LRRFIP1, RRAS2, VIRMA, SUMO1, NUCLEOLIN, VPS4B, AJUBA, STRN3, LMNB1, EIF4G2, KLC1, RBBP6, NOP2, ADAT1, AP3D1, HPCA, SLC16A1, TRA2A, PAK1, FLCN, ATP2B1, SLTM, IL1RAP, NEDD1, IRF2BPL, RSRC2, HDGF, AAK1, SMARCC2, NGDN, PNN, AKAP13, VPS4A, CUL4B, ARAF, NUCKS1, MRTFA, SLC26A2, TLN1, TRERF1, SLK, YBX1, NOLC1, NDRG1, FKBP15, PPP1R3D, DFFA, NCOR1, CIC, KCTD12, DEK, DTD1, FRMPD3, GOLIM4, ZBTB38, RERE, REPS1, SETD2, CD2AP, ARHGEF12, RTN4, KIAA0930, CPSF6, RAF1, RAD23A, COPA, TFIP11, WDR44, RASAL2, MARK3, DSN1, AKAP17A, THOC2, ZFR, LIN54, STUB1, CWC25, NFIA, KANK1, RSL1D1, TSLIG2, RBM33, PPP4R3A, ERC1, LUC7L2, UBA1, ARK2N, GYS1, RBM10, SACK1G, TMX1, MECP2, HSPA5, SRSF5, RNPS1, SLC20A1, CBX1, MIA3, U2AF2, SGTA, ABL2, ARHGEF10, SEC16A, DENR, ADD1, LPIN1, UBE2J1, ATF2, POP1, MYC, CLNS1A, BIRC6, CIRSR, THRAP3, ZFYVE19, SEPTIN9, EPS15L1, USP39, RPRD2, SVIL, RELCH, TGOLN2, LUZP1, ESYT2, USO1, CLIP1, MCM4, TRA2B, NAF1, PKN1, PTPN14, DSTN, NEO1, EIF4G1, ARHGAP35, AKT1S1, CAMKK2, HECTD1, PRKD1, TBC1D9B, BRF1, NDRG3, DGCR8, PSMA3, DOCK9, SSB, YBX3, CWC22, SNIP1, PBXIP1, EEF1D, H1-10, BCL7B, PKM, CAD, STK11IP, ELAC2, RAB11FIP5, VCPIP1, SIPA1L1, AKT2, MYH9, MYCBP2, TNRC18, NF1, CFL1, TPR, TACC2, NASP, ITSN2, SRSF1, RAB11FIP1, LSM14A, AMOTL1, NMT2, PAK4, TMPO, TRMT10A, STMN1, PLEKHA6, PCYT1A, WWP2, VCAN, CDK7, DDX23, PPP6R3, ZC3H18, LAD1, CDC42EP4, PRKAB1, DEF6, FMNL2, PHLDB2, UTP18, DDX20, EHD2, CHD4, EIF2A, CLUH, CDS2, ATP11B, RPL14, CAP2, ADNP, PPIG, ANKRD17, ADD3, RPAP3, ZBTB7A, GPHN, NOL8, COPRS, SQSTM1, TOM1, USP14, USP32, TPI1, MARCKS, SPAG9, DIDO1, TXLNA, WTAP, KLC2, ZNF638, CCNK, CLN3, TCEAL3, ZYX, CHD9, SCAF8, H1-3, PDLIM2, RAD18, CACTIN, RPL28, LSM11, RB1, C1orf35, PLEKHG2, BAG4, KNOP1, CDC25B, PTMA, SERBP1, MAST2, DDX51, MICALL1, SNW1, GOLGA4, ZNF382, ZZEF1, MAP2K2, CDS1, IRS1, UBR4, COBLL1, TJP1, KDM1A, PRCC, BCL10, C2CD5, RRP12, CDK11B, AGFG1, PTPN2, MAP3K6, SNRNP70, PHRF1, SCAF4, RNASEH1, MINK1, POLR2A, ILF3, WNK1, CDKN1A, C9orf78, OSBPL11, HNRNPK, UPF1, IBTK, CEP170B, CCDC6, SLC39A7, CAVIN2, PHLDB1, KIF14, SCAF1, BRAF, ZFP36L2, KAT5, CTPS1, WDHD1, RAPGEF6, CLASP1, LARP1, SPTAN1, RBM15, DIS3L2, ZC3H13, DNAJC2, CEP170, RBM34, MICALL2, DTNBP1, AGAP3, RBM8A, EPRS1, TOE1, ANKLE2, LBR, EAF1, MAPT, EHBP1, DPM1, WAPL, RERG, GTF2F2, FOXK2, ZNF609, NOP58, MISP, BCR, SP110, XPO4, PPA2, IGF2BP2, SH3KBP1, PRPF3, PRPF38A, CARMIL1, PROB1, SRP72, CSTF2, PI4KB, TJP2, MTOR, GLCCI1, DROSHA, CAV1, RIOK2, UBE2O, MKI67, NCAPH2, DENND4C, BAIAP2L1, H1-4, SSH1, SRSF7, NRBP1, CCDC9B, FRMD6, HMGN1, PLEKHA7, PDS5B, ARHGEF2, SNTB2, HDAC4, COPB2, SACK1H, G3BP1, ABCF1, FCHO2, RPS6KA1, ZRANB2, FOXC2, GTF3C2, XRN2, FXR1, CNOT3, RANBP2, SON, CD276, SRGAP1, TP63, SLC26A6, SOS1, GNL1, KAT8, STRIP1, PHF6, GTSE1, TMF1, TRPS1, PALM2AKAP2, NIBAN2, PSMD2, TOX4, RCOR1, NOP56, SAAL1, POLA2, DDX46, POGZ, MAP4K4, ZHX3, DDX24, RPL18A, SLC6A15, THUMPD1, KHDRBS1, F11R, PPP2R5A, NACA, TLE3, RBM39, SLIRP, RFC1, TCEA1, BAP1, EPB41L4A, FOXK1, TMEM237, NUFIP2, CPSF7, NOB1, ZFC3H1, NSMCE3, NCOA5, TJAP1, NRDC, HMGN4, EPS8, ADAR, DOCK7, CPD, DNAJC1, LASP1, LRRFIP2, BCLAF1, GBF1, HDAC2, AKT1, CNOT2, PPP1R7, HDAC1, WAC, BAZ1B, RBM6, HSPB1, PITPNM3, TOMM70, CCDC137, RANBP3, TRIM28, ANK2, RIF1, ZC3H4, ATP1A1, NAV2, LEO1, FAM114A1, GAS2L1, DOCK1, LAS1L, TOP2B, MORC2, LIMA1, DCAF5, RRBP1, SGPP1, TALDO1, SMC3, FAM110C, SMG1, NSFL1C, RABGAP1, TBC1D4, PROSER2, HDLBP, NAP1L4, MAP4, YTHDC1, AFDN, RBM12B, SF3A1, CNKSR1, MCMBP, ATG16L1, C19orf33, CLK3, JPH1, RFTN1, TCOF1, SLC7A5, PTDSS1, BLTP3B, BRD4, ESF1, DNAJC5, RALGAPA1, CDK12, BCL9L, TP53BP2, MIDEAS, RNF20, RETREG3, ARHGAP5, TRIP12, DBNL, ZNF768, THOC5, SCLY, SCAF11, SRPK1, HMGA2, PNISR, HSPA8, CDK13, MCM2, PWP1, SEC62, GCFC2, STIP1, LARP4B, ZC3HAV1, EPB41L1, EIF4EBP1, HSP90AA1, EIF4B, PHF10, FNBP4, PTPN12, PI4K2A, COL17A1, MSH6, HELZ, SUSD5, KPNA2, SYMPK, CCNY, GPATCH2, MYO9B, CHD3, FARP1, ZNF318, ZC3H15, CARHSP1, RBM12, UFL1, PRRC2A, KDM1B, PCF11, CCAR1, SSH3, RRP1B, HERC1, RMDN3, NFIB, C1orf52, PPFIBP1, SEC61B, SRSF11, ACSS2, SRSF9, EDC3, PTPN13, SSR3, UBR5, TSC22D4, PARG, PGM1, HMGA1, UHRF2, KPNA3, OGFR, PHF2, KRI1, SREK1, MACF1, RPL27A, NUP88, H1-2, GTF3C1, ZNF592, PAFAH1B2, SNRNP200, PRKRA, KTN1, MAP1B, ANKRD50, STK10, SORBS2, DTL, BIN1, CEP350, JPH2, MTDH, PRKCD, LRBA, RALBP1, CASKIN2, DDX54
Column: 41598_2022_14933_MOESM6_ESM.xlsx-AKT_kinase_Assay-Gene_names
Caption: included AKT1S1 (T-246), EDC3 (S-161), RPS6 (S-236, S-240), LMNA (S-407), TBC1D4 (S-341, S-588), and IR**S2**  Supplementary Table S2

Genes (63): SRSF3, CARHSP1, PYGO2, NPM1, SRSF5, HSF1, DNAJC5, LMNA, PKM, ADAR, BCL10, LBR, IWS1, ACIN1, USP14, ILF3, PIKFYVE, HNRNPA1, MTOR, RICTOR, IRS1, NCOR1, PAK1, RANBP3, EIF4B, EDC3, WNK1, SSH1, PALLD, FLII, C2CD5, KHSRP, ZYX, YBX1, CDC25B, USP8, PRKAA1, TBC1D4, BABAM1, NHERF1, IRS2, SSB, YAP1, RPS6, RPL13, AKT1S1, CSNK1D, RALGAPA2, BRAF, SRPK2, FOXO1, PDCD4, CBX3, CDKN1A, HSPB1, ACLY, AKT1, FLNA, SGTA, RBM8A, NUCLEOLIN, DNM1L, RAF1
Column: 41598_2022_14933_MOESM6_ESM.xlsx-AKT_substrates-All_known_AKT_substrates_Identified_in_screen
Caption: included AKT1S1 (T-246), EDC3 (S-161), RPS6 (S-236, S-240), LMNA (S-407), TBC1D4 (S-341, S-588), and IR**S2**  Supplementary Table S2

Genes (9): IWS1, AKT1S1, EIF4B, IRS2, RPS6, LMNA, NHERF1, TBC1D4, EDC3
Column: 41598_2022_14933_MOESM6_ESM.xlsx-AKT_substrates-High_Confidence_AKT_Substrates_LogFC_0_5
Caption: included AKT1S1 (T-246), EDC3 (S-161), RPS6 (S-236, S-240), LMNA (S-407), TBC1D4 (S-341, S-588), and IR**S2**  Supplementary Table S2

Paper: PMC9217955 (part 2 of 2)
